Paper: PMC10334614
Source: Rummagene, which extracts columns of genes from supplementary tables. Genes are given as human symbols even where the study used another organism, and not in the table's order.

Column: 12979_2023_356_MOESM4_ESM.docx-0-Gene_name
Caption: the loss of functional abilities. The obtained results show that the expression of hsa_circ_0007817, hsa_circ_010180**2**  Additional file 4: Supplementary Table 2. Correlation analysis between circRNA expression assesed by qPCR as DCq and frailty scales in the validation cohort
Genes (7): AGFG1 AMD1 HUWE1 NUP153 PNN RNF216 STK4

Column: 12979_2023_356_MOESM2_ESM.xlsx-sup_Table_1-Gene_symbol
Caption: be upregulated in frail individuals whereas 46 were downregulated (Fig. 2 and Supplementary Table **1**)  Additional file 2: Supplementary Table 1
Genes (66): AGFG1 AKAP7 AMD1 ANKRD12 APBB1IP ASAP1 ATXN7L1 BRAF CACNA1D CACUL1 CCDC91 CD53 CDC14A CEP350 DENND3 DPY19L1 EPS15 ESYT2 GIN1 HIBADH HUWE1 HYCC1 IQGAP1 IQGAP2 ITGAX KIF2A LARP1B LRBA LRRK2 LYN LZIC MAN2A1 MIA2 MYCBP2 PAN3 PARP12 PLD1 PNN POC1B PRDM2 PTPN4 RAB21 RASA2 RBM39 RGS10 RNF149 RNF216 RTN4 SIK3 SLC35D2 SLC38A1 SLTM SNX27 SYNE1 SYNE2 TASOR TBPL1 TC2N TMEM135 TRPM7 UBLCP1 UBXN4 VPS13A VPS13C VPS8 ZNF644
